Paper: PMC9087353
Gene lists read by software from the paper's tables and supplementary files (Rummagene). Names were converted to human gene symbols, whatever the organism studied; row order is not kept.

Column: fmolb-09-833910.nxml--Gene
Caption: genes significantly associated with OS according to the criteria of p -value < 0.05 (**Table 1**)  34 genes significantly associated with OS by univariate Cox proportional hazards regressionPGRASS1GALBATFNMUSLC16A1WFS1TFF3TJP3SFNIGFBP4HOMER2PRKAR2BPTPN6NRIP1DNAJC12LAMC2ANXA9FKBP4PPIFCPEGPER1CCNA1LARGE1CDC20TOP2AABCA3PKP3FGFR3HPRT1NPY1RKCNK5TRIM29ST6GALNAC2
Genes (34): GAL, CDC20, TFF3, WFS1, DNAJC12, PRKAR2B, PGR, FGFR3, NMU, FKBP4, CCNA1, ST6GALNAC2, ANXA9, PTPN6, ABCA3, GPER1, SLC16A1, TOP2A, KCNK5, PPIF, IGFBP4, HPRT1, CPE, TRIM29, PKP3, LARGE1, SFN, LAMC2, TJP3, HOMER2, NRIP1, ASS1, NPY1R, BATF
